Source: Rummagene, which extracts columns of genes from supplementary tables. Genes are given as human symbols even where the study used another organism, and not in the table's order.

Genes (7): C6orf47, GPANK1, PRB3, CLIC1, BAG6, ASAH1, MSH5
Column: sensors-20-02190.nxml--Unnamed_0
Caption: BiLSTM network parameters were selected experimentally (Table 4, Table 5 and **Table 6**)  DropoutProbability and initialLearnRate hyperparametersACG1G2G3G4G5G6G7

Paper: PMC7218867
